Paper: PMC12686428 (part 8 of 10)
Source: Rummagene, which extracts columns of genes from supplementary tables. Genes are given as human symbols even where the study used another organism, and not in the table's order.

Column: 12276_2025_1573_MOESM2_ESM.xls-Supplementary_Table_14-Unnamed_3
Genes (2407): A2M, AADAC, AAMDC, AAMP, ABAT, ABCA1, ABCD3, ABHD14B, ABI1, ABI3, ACACB, ACADM, ACADVL, ACAP1, ACAP2, ACAT2, ACIN1, ACLY, ACMSD, ACO1, ACO2, ACOT13, ACOX1, ACP1, ACP5, ACSL1, ACSL4, ACSL5, ACSM2A, ACSM2B, ACSS2, ACTG1, ACTN4, ACTR3, ADD3, ADGRE5, ADH1B, ADH1C, ADH4, ADH6, ADIPOR1, ADIRF, ADPGK, AFDN, AFF4, AFMID, AFP, AFTPH, AGT, AGTRAP, AGXT, AGXT2, AHCY, AHCYL1, AHNAK, AHR, AHSA1, AHSG, AIF1, AIG1, AIMP1, AIP, AK2, AK3, AKAP9, AKIRIN1, AKIRIN2, AKR1A1, AKR1B1, AKR1C2, AKR1C4, AKR1D1, AKR7A2, ALB, ALDH1A1, ALDH1B1, ALDH2, ALDH3A2, ALDH4A1, ALDH8A1, ALDOA, ALDOB, ALDOC, ALG5, ALKBH5, ALOX5AP, AMBP, AMDHD1, ANAPC11, ANAPC13, ANAPC16, ANG, ANGPTL8, ANKRD11, ANKRD12, ANKRD28, ANKRD44, ANO1, ANO6, ANP32A, ANP32B, ANPEP, ANTKMT, ANXA1, ANXA2, ANXA5, ANXA6, ANXA7, AOPEP, AOX1, AP1M1, AP1S2, AP2B1, AP2M1, AP3D1, APBB1IP, APCS, APEX1, APOA1, APOA2, APOA5, APOB, APOBEC3C, APOC2, APOE, APOF, APOH, APOL2, APOL3, APOL6, APOM, APP, APPL1, APRT, ARCN1, AREG, ARF1, ARF3, ARF4, ARF6, ARFGAP2, ARG1, ARGLU1, ARHGAP29, ARHGAP30, ARHGAP45, ARHGDIA, ARHGDIB, ARID1A, ARID4A, ARID4B, ARID5A, ARIH2, ARL1, ARL2, ARL4A, ARL4C, ARL5A, ARL6IP1, ARL6IP4, ARL6IP5, ARL8B, ARLN, ARMCX3, ARPC1A, ARPC1B, ARPC3, ARPC4, ARPC5, ARPC5L, ARRB2, ARRDC3, ASCC2, ASGR1, ASGR2, ASL, ASPDH, ASPG, ASPSCR1, ASS1, ATF4, ATF5, ATF7IP, ATG101, ATG12, ATP13A3, ATP1A1, ATP2A2, ATP2B1, ATP5F1A, ATP5F1B, ATP5F1C, ATP5F1D, ATP5MC1, ATP5MC2, ATP5ME, ATP5MK, ATP5PO, ATP6AP2, ATP6V0B, ATP6V0D1, ATP6V1E1, ATP6V1F, ATP6V1G1, ATRAID, ATRX, ATXN2, AUP1, AZGP1, AZI2, B4GALT1, BAAT, BAG1, BAG6, BANF1, BAX, BAZ2B, BBLN, BCAP31, BCHE, BCL2L1, BCLAF1, BDP1, BECN1, BET1, BEX3, BHMT, BID, BIN2, BIRC2, BIRC6, BKGD, BLCAP, BLOC1S1, BLOC1S2, BNIP2, BNIP3L, BORCS7, BPTF, BRD2, BRD4, BRD7, BRI3, BRK1, BRWD1, BSG, BTF3, BTF3L4, BTG1, BTG2, BTN3A2, BUB3, BUD23, C12orf57, C12orf75, C14orf119, C1QA, C1QB, C1QBP, C1QC, C1R, C1S, C1orf162, C2, C22orf39, C3, C4BPA, C4BPB, C5orf24, C6, C6orf62, C8A, C8B, C8G, C8orf33, C9, C9orf78, CAB39, CACUL1, CALCOCO2, CALD1, CALHM6, CALM1, CALM2, CALM3, CALR, CALU, CAMTA1, CAP1, CAPN1, CAPNS1, CAPRIN1, CAPZA1, CAPZB, CARD16, CARD8, CARHSP1, CASP1, CASP4, CAST, CAT, CAVIN2, CBX5, CBX6, CCDC107, CCDC124, CCDC25, CCDC50, CCDC57, CCDC59, CCDC69, CCDC85B, CCDC90B, CCL14, CCL16, CCL3, CCL4, CCL5, CCND1, CCND3, CCNI, CCNL1, CCNL2, CCNY, CCPG1, CCT2, CCT4, CCT5, CCT7, CCZ1, CD14, CD163, CD164, CD2, CD247, CD2BP2, CD320, CD36, CD37, CD3D, CD3E, CD44, CD48, CD52, CD53, CD55, CD68, CD69, CD7, CD74, CD81, CD93, CDA, CDC37, CDC40, CDC42, CDC42SE1, CDC42SE2, CDIPT, CDK12, CDK4, CDKN1A, CDKN1B, CDV3, CEBPB, CEBPZ, CELF1, CELF2, CES1, CES2, CFAP97, CFB, CFH, CFHR1, CFHR3, CFHR4, CFI, CFL1, CFLAR, CFP, CGGBP1, CHCHD2, CHCHD7, CHD2, CHD4, CHI3L1, CHLSN, CHMP1B, CHMP2A, CHMP2B, CHMP3, CHMP4A, CHMP4B, CHMP5, CHN2, CHPF, CHRDL2, CHST12, CHTOP, CIAO2A, CIB1, CIRBP, CISD1, CISD2, CITED2, CKLF, CKS1B, CLEC2B, CLEC2D, CLIC1, CLINT1, CLIP1, CLK1, CLNS1A, CLPP, CLPTM1, CLTA, CLTB, CLTC, CLU, CMBL, CMC1, CMIP, CMPK1, CMSS1, CMTM3, CMTM6, CMTM8, CNN3, CNOT1, CNOT6L, CNOT7, CNPY2, CNPY3, COA1, COA3, COA4, COA8, COBLL1, COG3, COL18A1, COMMD3, COMMD4, COMMD6, COMMD7, COMT, COPA, COPS3, COPS6, COPS9, COPZ1, COQ8A, CORO1A, CORO1B, COTL1, COX14, COX17, COX4I1, COX5A, COX7A2L, CP, CPB2, CPD, CPM, CPN1, CPNE1, CPS1, CRBN, CREB3L3, CREBL2, CRIP1, CRIPT, CRK, CRP, CRTAP, CSDE1, CSNK1D, CSNK2B, CSRP1, CST7, CSTB, CSTF3, CTBS, CTDSP2, CTNNB1, CTSA, CTSB, CTSD, CTSH, CTSS, CTSW, CUEDC2, CUL3, CUL4A, CUL5, CUTA, CWC15, CWF19L2, CXCL2, CXCR4, CXXC5, CYB5A, CYB5R3, CYBA, CYLD, CYP20A1, CYP2A6, CYP2B6, CYP2C18, CYP2C8, CYP2D6, CYP2E1, CYP3A4, CYP4A11, CYP4A22, CYP4F11, CYP4F2, CYP4F3, CYP51A1, CYP8B1, CYRIB, CYSTM1, CYTH1, CYTIP, DAAM1, DAB2, DAD1, DAP3, DAZAP2, DBI, DCAF6, DCAF7, DCK, DCTN3, DCTN6, DCXR, DDAH2, DDB1, DDIT4, DDOST, DDRGK1, DDT, DDX1, DDX18, DDX21, DDX5, DDX54, DECR2, DEFB1, DENND10, DEPP1, DERL1, DERL2, DEXI, DHCR24, DHCR7, DHODH, DHPS, DHRS4, DHX15, DHX29, DIAPH1, DICER1, DMAC1, DNAJA1, DNAJA2, DNAJB6, DNAJB9, DNAJC15, DNAJC19, DNAJC21, DNAJC7, DNASE1L3, DNASE2, DNPEP, DOCK8, DOK2, DPM2, DPM3, DPP7, DPYS, DPYSL2, DR1, DRAM2, DRAP1, DRG1, DSTN, DUSP1, DUSP2, DUSP6, DUT, DYNC1H1, DYNC1I2, DYNC1LI2, DYNLL1, DYNLRB1, DYNLT1, EAPP, EBP, EBPL, ECHDC2, ECHDC3, ECHS1, EDF1, EEF1A1, EEF1B2, EEF1D, EEF2, EEIG1, EFHD2, EGFR, EHHADH, EIF1, EIF1AY, EIF1B, EIF2AK1, EIF2S1, EIF2S2, EIF2S3, EIF3A, EIF3D, EIF3E, EIF3F, EIF3G, EIF3H, EIF3I, EIF3K, EIF3L, EIF3M, EIF4A1, EIF4A2, EIF4B, EIF4E, EIF4E2, EIF4EBP1, EIF4EBP2, EIF4G1, EIF4G2, EIF5, EIF5A, ELAVL1, ELF1, ELF2, ELL2, ELOC, ELP2, EMC3, EMC4, EMC6, EMC7, EMD, EMP2, EMP3, ENG, ENO1, ENO3, ENSA, ENY2, EP300, EPAS1, EPC1, EPHX1, EPO, EPS15, ERG28, ERGIC2, ERGIC3, ERH, ERICH1, ERLEC1, ERP44, ERRFI1, ESD, ESF1, ESPN, ESRRA, ETF1, ETFB, ETFRF1, ETNK1, ETS1, EVI2A, EVI2B, EVI5, EVL, EXOSC1, EXOSC4, EZR, F12, F2, F5, F9, FAAP20, FABP1, FADS1, FADS2, FAHD2A, FAM107B, FAM120A, FAM133B, FAM13A, FAM162A, FAM174C, FAM177A1, FAM3C, FAM89B, FAM91A1, FASN, FBXL15, FBXO21, FBXO25, FBXO7, FBXO9, FBXW5, FCER1G, FCF1, FCGR3A, FCGRT, FDFT1, FDPS, FDX1, FERMT3, FEZ2, FGA, FGB, FGG, FGGY, FGL1, FGL2, FGR, FIBP, FIS1, FKBP11, FKBP1A, FKBP3, FKBP8, FLI1, FLNA, FLNB, FMNL1, FMO3, FMO5, FN1, FNBP1, FNDC3A, FNDC4, FNIP1, FNIP2, FOSB, FOXN3, FOXO3, FOXP1, FRA10AC1, FRG1, FRMD4B, FUS, FXN, FXR1, FXYD5, FYB1, FYN, FYRD1, FYTTD1, G3BP1, G3BP2, GABARAP, GABARAPL1, GABARAPL2, GADD45A, GADD45B, GADD45GIP1, GALK1, GAPDH, GARRE1, GC, GCA, GCHFR, GCLC, GCLM, GCSH, GDI2, GET3, GGA1, GGCT, GHR, GIMAP1, GIMAP2, GIMAP4, GIMAP7, GINM1, GLDC, GLG1, GLIPR1, GLMP, GLRX, GLRX3, GLRX5, GLS2, GLTPD2, GLUD1, GLUL, GMFG, GNAI2, GNAQ, GNAS, GNB1, GNE, GNG2, GNG5, GNL3, GNLY, GNMT, GNPNAT1, GOLGA7, GOLGB1, GOPC, GORASP2, GOT1, GPATCH8, GPBP1L1, GPR65, GPRC5C, GPS1, GPT, GPT2, GPX3, GPX4, GRAMD1A, GRINA, GRN, GSDMD, GSPT1, GSTA1, GSTP1, GSTZ1, GTF2A2, GTF2F1, GTF2H5, GTF2I, GUCD1, GUK1, GYG1, GYPC, GZMA, GZMH, GZMK, GZMM, H1-0, H1-10, H2AJ, H2AZ1, H3-3A, H3-3B, H4C3, H6PD, HABP2, HACD3, HAGH, HAL, HAMP, HBA1, HBA2, HBB, HBP1, HCFC1R1, HCLS1, HCST, HDAC1, HDAC2, HDLBP, HEBP1, HECTD1, HELZ, HERPUD1, HES1, HEXA, HEXIM1, HGD, HIBADH, HIGD2A, HIKESHI, HINT1, HIPK1, HJV, HLA-A, HLA-B, HLA-C, HLA-DMA, HLA-DPA1, HLA-DPB1, HLA-DQA1, HLA-DQB1, HLA-DRA, HLA-DRB1, HLA-DRB5, HLA-E, HLA-F, HLF, HMGA1, HMGB1, HMGB2, HMGCR, HMGCS1, HMGCS2, HMGN1, HMGN2, HMGN3, HMOX1, HNF4A, HNMT, HNRNPA0, HNRNPA1, HNRNPA2B1, HNRNPA3, HNRNPAB, HNRNPC, HNRNPD, HNRNPDL, HNRNPF, HNRNPH1, HNRNPH2, HNRNPH3, HNRNPK, HNRNPL, HNRNPR, HNRNPU, HNRNPUL1, HNRNPUL2, HOOK3, HOPX, HP, HP1BP3, HPGD, HPN, HPR, HPS1, HPX, HRG, HSBP1, HSD11B1, HSD17B12, HSD17B13, HSD17B2, HSD17B6, HSD17B7, HSD3B7, HSDL2, HSP90AA1, HSP90AB1, HSP90B1, HSPA1A, HSPA5, HSPA8, HSPE1, HTATIP2, HTRA1, HUWE1, IAH1, IBTK, ICAM2, ICAM3, ID1, ID3, IDH3B, IDI1, IDS, IER2, IER3IP1, IER5, IFI16, IFI27, IFI27L2, IFITM1, IFITM2, IFITM3, IFNAR1, IFNAR2, IFNGR2, IFRD1, IGBP1, IGF2, IGFBP1, IGFBP2, IGFBP4, IGFBP7, IK, IKZF1, IKZF3, IL10RA, IL13RA1, IL16, IL1R1, IL1RAP, IL2RG, IL32, ILF2, ILF3, IMP3, IMPDH2, INPP5D, INSIG1, IQGAP1, IQGAP2, IQSEC1, IREB2, IRF1, IRF2BPL, IRS2, ISCA1, ISCA2, ISCU, ISG20, ISOC1, ISOC2, ITCH, ITGAE, ITGB1BP1, ITGB2, ITIH1, ITIH2, ITIH3, ITIH4, ITM2A, ITPA, IVNS1ABP, JADE1, JAGN1, JMJD1C, JTB, JUN, JUNB, KCTD12, KCTD20, KDELR1, KDELR2, KDM2A, KHDRBS1, KHSRP, KIAA1143, KIAA2013, KIF5B, KLB, KLF10, KLF2, KLF3, KLF4, KLF6, KLF9, KLHDC2, KLHDC3, KLHL24, KLKB1, KLRB1, KLRD1, KLRF1, KMT2A, KMT2C, KMT2E, KPNA4, KPNB1, KRR1, KRT10, KRT18, KRT8, KXD1, LAGE3, LAMB2, LAMP1, LAMTOR1, LAMTOR2, LAMTOR4, LAMTOR5, LAP3, LAPTM4A, LAPTM5, LARP1B, LASP1, LBH, LBP, LBR, LCAT, LCK, LCN2, LCP1, LCP2, LDHA, LDHB, LEAP2, LEPR, LEPROT, LEPROTL1, LGALS1, LGALS3, LGALS4, LGALS9, LIFR, LIMD2, LIPC, LITAF, LLPH, LMAN1, LMAN2, LMNA, LMO4, LNPEP, LPAR6, LPGAT1, LPIN1, LPP, LRG1, LRP1, LRP10, LRPAP1, LRRC59, LRRFIP1, LSM1, LSM10, LSM14A, LSM3, LSM4, LSM5, LSM7, LSM8, LSP1, LSS, LST1, LTA4H, LTAP1, LTB, LUC7L2, LY6E, LY96, LYAR, LYN, LYPLA1, LYRM4, LYZ, M6PR, MACF1, MACO1, MACROH2A1, MAD1L1, MAD2L2, MAF, MAF1, MAFB, MAGOH, MAGT1, MAN1A2, MANF, MAP1LC3B, MAP2K1, MAP2K3, MAP3K11, MAP3K13, MAP3K2, MAP4, MAPK1, MAPRE1, MARCHF2, MARCHF6, MARCHF7, MARCKS, MARCKSL1, MARK3, MASP2, MAT1A, MAT2A, MATK, MAX, MBD2, MBNL1, MBP, MCEE, MCRIP1, MCTS1, MCUR1, MDFIC, MDM4, MEA1, MEAF6, MECP2, MED10, MED13L, MED4, MEF2A, MEF2C, MESD, METTL23, METTL26, METTL9, MFSD1, MGAT1, MGST1, MGST3, MICOS13, MIDN, MIEN1, MIER1, MIF, MITD1, MKKS, MKNK2, MKRN1, MLEC, MLX, MLXIPL, MMAB, MMADHC, MOB4, MORF4L1, MORF4L2, MPHOSPH8, MPLKIP, MRC1, MRFAP1, MRPL1, MRPL15, MRPL16, MRPL17, MRPL18, MRPL2, MRPL21, MRPL22, MRPL23, MRPL24, MRPL28, MRPL32, MRPL33, MRPL34, MRPL36, MRPL37, MRPL4, MRPL40, MRPL41, MRPL42, MRPL44, MRPL46, MRPL47, MRPL50, MRPL51, MRPL52, MRPL55, MRPL57, MRPL9, MRPS11, MRPS12, MRPS15, MRPS16, MRPS18A, MRPS18C, MRPS2, MRPS21, MRPS26, MRPS31, MRPS33, MRPS34, MRPS5, MRPS7, MS4A6A, MS4A7, MSMO1, MSN, MSRB1, MSRB2, MST1, MT-ATP8, MT1A, MT1E, MT1F, MT1G, MT1H, MT1M, MT1X, MT2A, MTARC2, MTCH1, MTCH2, MTDH, MTHFS, MTIF3, MTTP, MVB12A, MVD, MVK, MXD4, MYADM, MYC, MYCBP2, MYDGF, MYG1, MYH9, MYL12A, MYL6, MYLIP, MYLK, MYO1B, MYO1F, MZT2A, MZT2B, N4BP2L1, NAA10, NAA20, NAA38, NAA50, NACA, NAMPT, NANS, NAP1L1, NAP1L4, NARF, NARS1, NASP, NAXE, NBDY, NBEAL1, NBR1, NCBP2, NCBP2AS2, NCF1, NCK1, NCKAP1L, NCOA2, NCOA3, NCOA4, NCOA7, NCOR1, NCOR2, NDFIP1, NDRG2, NDUFA10, NDUFA11, NDUFA12, NDUFA13, NDUFA5, NDUFA6, NDUFA8, NDUFA9, NDUFAB1, NDUFAF3, NDUFB10, NDUFB11, NDUFB3, NDUFB4, NDUFB6, NDUFB7, NDUFB8, NDUFB9, NDUFC2, NDUFS3, NDUFS4, NDUFS5, NDUFS7, NDUFS8, NDUFV1, NDUFV3, NECAP2, NELFCD, NEMF, NENF, NFATC3, NFE2L2, NFIA, NFIB, NFIC, NFKBIA, NFKBIZ, NHERF1, NHLRC3, NICOL1, NIFK, NINJ1, NIPBL, NKG7, NKTR, NME1, NMRK1, NOAZFP, NONO, NOP10, NOP53, NOP56, NOP58, NOSIP, NPC1L1, NPC2, NPEPPS, NPM1, NQO2, NR0B2, NR2F2, NR3C1, NR4A2, NRBF2, NRBP1, NRDC, NSD1, NSDHL, NSMCE1, NSRP1, NSUN6, NT5DC1, NTMT1, NUCB1, NUCLEOLIN, NUDCD2, NUDT16L1, NUDT21, NUDT22, NUDT3, NUDT4, NUDT5, NUDT8, NUFIP2, NUMB, NUPR1, NUS1, OAF, OAT, OAZ1, OCIAD1, OCIAD2, ODF2L, OGA, OGFR, OGT, OLA1, ORMDL1, OSBPL8, OSTC, OTC, OXA1L, OXLD1, P4HB, PA2G4, PABPC1, PABPC4, PABPN1, PAFAH1B1, PAFAH1B2, PAIP2, PAK2, PAPOLA, PARK7, PARP1, PARP14, PARP8, PAXX, PBDC1, PBRM1, PC, PCBD1, PCBP1, PCBP2, PCGF5, PCM1, PCNP, PCOLCE, PCSK6, PCSK9, PCTP, PCYT2, PDAP1, PDCD10, PDCD5, PDCD6, PDIA3, PDIA4, PDIA6, PDLIM1, PDLIM2, PDLIM5, PDS5A, PDXDC1, PEBP1, PECAM1, PER1, PFDN1, PFDN2, PFDN5, PFDN6, PFN1, PGAM1, PGRMC1, PHB2, PHF14, PHF20, PHF3, PHIP, PHKB, PHLDA1, PHPT1, PHYH, PHYKPL, PIK3C2A, PIK3IP1, PIM1, PIM3, PIN1, PIN4, PINK1, PIP4K2A, PIPOX, PJA2, PKM, PKN1, PLA2G12A, PLA2G2A, PLAC8, PLEK, PLEKHA1, PLEKHA3, PLEKHB2, PLG, PLIN2, PLOD2, PLS3, PMM1, PMPCA, PNN, PNRC1, POLDIP2, POLE3, POLE4, POLR1D, POLR1H, POLR2B, POLR2E, POLR2G, POLR2I, POLR2J, POLR2J3, POLR2K, POLR3GL, POMP, PON2, PON3, POP4, POP5, PPA1, PPA2, PPDPF, PPHLN1, PPIG, PPM1A, PPM1B, PPM1G, PPM1K, PPP1CA, PPP1CB, PPP1CC, PPP1R11, PPP1R12A, PPP1R15A, PPP1R15B, PPP1R18, PPP1R2, PPP1R3B, PPP1R7, PPP2CA, PPP2R1A, PPP2R1B, PPP2R2A, PPP2R3C, PPP2R5A, PPP2R5C, PPP2R5E, PPP3CA, PPP4C, PPP4R2, PPT1, PQBP1, PRAP1, PRCP, PRDM1, PRDX4, PRF1, PRG4, PRKACB, PRKAR1A, PRKCB, PRKCH, PRKCSH, PRMT1, PRNP, PROC, PROS1, PRP4K, PRPF19, PRPF38A, PRPF38B, PRPF8, PRR13, PRRC2B, PRRC2C, PRSS23, PRXL2A, PSENEN, PSIP1, PSMA1, PSMA3, PSMA4, PSMA5, PSMB1, PSMB10, PSMB2, PSMB3, PSMB4, PSMB6, PSMB8, PSMB9, PSMC3, PSMC4, PSMC5, PSMC6, PSMD11, PSMD12, PSMD13, PSMD4, PSMD6, PSMD8, PSMD9, PSME1, PSME2, PSME3IP1, PSMG2, PSMG4, PTBP1, PTDSS1, PTGES3, PTGR1, PTMA, PTMS, PTP4A2, PTPN12, PTPN2, PTPN6, PTPN7, PTPRB, PTPRC, PTPRE, PTPRF, PTS, PTTG1IP, PUM1, PUM2, PURA, PWP1, PYCARD, PYURF, QKI, QPRT, RAB10, RAB11B, RAB11FIP1, RAB14, RAB18, RAB1A, RAB27A, RAB2A, RAB4A, RAB5C, RAB6A, RAB7A, RAB8A, RABGGTB, RAC1, RAC2, RACK1, RAD21, RAD23A, RAD23B, RALBP1, RALY, RAMAC, RAMP1, RAMP3, RAN, RANBP1, RANBP2, RAP1B, RAP2B, RARRES2, RASSF5, RB1, RBBP4, RBIS, RBL2, RBM17, RBM25, RBM3, RBM39, RBM42, RBM5, RBM6, RBMS1, RBMX, RBMX2, RBP4, RBP5, RBP7, RBX1, RC3H1, RCAN1, RCL1, RCSD1, RDH11, RDH16, RDX, REEP3, REEP5, REEP6, RER1, RESF1, RETSAT, REX1BD, REXO2, RFC1, RFK, RGS1, RGS10, RGS2, RHOA, RHOC, RHOG, RICTOR, RIDA, RILPL2, RIOK3, RIPOR2, RMDN1, RMND5A, RNASE1, RNASE6, RNASEH2B, RNASEH2C, RNASET2, RND3, RNF10, RNF11, RNF114, RNF126, RNF13, RNF130, RNF145, RNF167, RNF187, RNF19A, RNF213, RNF5, RNF7, RNH1, RNPEPL1, RNPS1, RO60, ROCK1, RPA2, RPAIN, RPF1, RPF2, RPL10, RPL10A, RPL11, RPL12, RPL13, RPL13A, RPL14, RPL15, RPL17, RPL18, RPL18A, RPL19, RPL23A, RPL24, RPL26, RPL26L1, RPL27, RPL27A, RPL28, RPL29, RPL3, RPL30, RPL32, RPL35A, RPL36A, RPL36AL, RPL38, RPL39L, RPL5, RPL6, RPL7, RPL7A, RPL8, RPL9, RPLP0, RPLP2, RPRD1B, RPS10, RPS11, RPS13, RPS14, RPS15, RPS15A, RPS16, RPS17, RPS18, RPS19, RPS19BP1, RPS2, RPS20, RPS23, RPS25, RPS3, RPS3A, RPS4X, RPS5, RPS6, RPS6KA3, RPS6KB2, RPS7, RPS8, RPSA, RRAGA, RRP7A, RSBN1L, RSL1D1, RSL24D1, RSRC2, RSRP1, RSU1, RTCB, RTF1, RTN3, RTN4, RTRAF, RWDD1, S100A10, S100A11, S100A4, S100A6, S100A8, S100A9, SAA2, SAA2-SAA4, SAA4, SAMHD1, SAMM50, SAP18, SAP30BP, SAR1A, SARAF, SASH3, SAT1, SAT2, SATB1, SBDS, SC5D, SCAF11, SCAMP2, SCAND1, SCARB1, SCD, SDC1, SDF2, SDF2L1, SDHA, SDHAF2, SDHC, SDS, SDSL, SEC13, SEC14L1, SEC22B, SEC23A, SEC31A, SEC61G, SEC63, SECISBP2, SELENBP1, SELENOK, SELENOS, SELENOT, SELENOW, SEPTIN1, SEPTIN6, SEPTIN7, SEPTIN9, SERBP1, SERINC3, SERP1, SERPINA1, SERPINA10, SERPINA11, SERPINA4, SERPINA5, SERPINA6, SERPINA7, SERPINB1, SERPINC1, SERPIND1, SERPINF1, SERPINF2, SERPING1, SET, SETD5, SETX, SF3B2, SF3B5, SFPQ, SFT2D1, SFT2D2, SFXN1, SH3BGRL, SH3BGRL2, SH3BGRL3, SH3BP2, SH3BP5, SHARPIN, SHISA5, SHMT1, SHOC2, SIAH2, SIVA1, SKA2, SKAP2, SKIL, SKP1, SLA, SLBP, SLC13A5, SLC22A1, SLC22A7, SLC23A2, SLC25A1, SLC25A25, SLC25A37, SLC25A39, SLC25A4, SLC25A5, SLC25A6, SLC27A5, SLC2A2, SLC35B1, SLC39A14, SLC3A2, SLC43A3, SLC44A1, SLC5A6, SLC7A2, SLC7A7, SLCO1B3, SLFN5, SLIRP, SLPI, SLTM, SLU7, SMAD5, SMAP1, SMARCA5, SMARCB1, SMARCE1, SMC1A, SMC3, SMCHD1, SMDT1, SMG1, SMIM12, SMIM19, SMIM24, SMIM26, SMIM30, SMPD1, SNF8, SNORC, SNRNP200, SNRNP27, SNRPA1, SNRPB, SNRPB2, SNRPC, SNRPD1, SNRPE, SNRPN, SNTB2, SNU13, SNW1, SNX2, SNX3, SNX4, SNX5, SNX6, SOCS3, SOD1, SON, SORBS3, SORD, SPAG7, SPAG9, SPATS2L, SPCS1, SPCS2, SPCS3, SPG21, SPINK1, SPON2, SPPL2A, SPRN, SPRYD4, SPSB3, SQLE, SQSTM1, SRA1, SRD5A1, SREBF2, SREK1, SREK1IP1, SRGN, SRI, SRP14, SRP54, SRP72, SRPK2, SRSF1, SRSF11, SRSF2, SRSF3, SRSF4, SRSF5, SRSF7, SRSF8, SRSF9, SSB, SSBP1, SSBP4, SSH2, SSNA1, SSRP1, SSU72, ST13, ST6GAL1, STAB1, STAG2, STARD10, STARD3NL, STARD4, STARD7, STK10, STK16, STK17A, STK17B, STK24, STK4, STMN1, STMP1, STOML2, STRADB, STRAP, STT3B, STUB1, STX16, STX5, STX8, STXBP2, SUB1, SUCLG1, SUGT1, SULT2A1, SUMO1, SUN2, SUPT16H, SUPT4H1, SUPT5H, SURF4, SUZ12, SYAP1, SYF2, SYNE1, SYNE2, SYNGR2, SYPL1, SYS1, TACC1, TAF10, TAF11, TAF12, TAF9, TALDO1, TANK, TAOK3, TAP1, TAPBP, TAT, TAX1BP1, TBC1D10C, TBC1D15, TBL1X, TBL1XR1, TCEA1, TCEAL8, TCF25, TCF4, TCF7L2, TCIRG1, TCP1, TDO2, TECR, TERF2IP, TES, TEX264, TF, TFDP1, TFPI, TFR2, TFRC, TGFB1, TGFBI, TGFBR2, TGFBR3, TGM2, TGOLN2, THOC2, THOC7, THRAP3, THRSP, TIAL1, TIMCC, TIMM13, TIMM17A, TIMM8B, TIMM9, TIMP1, TIMP3, TLCD4, TLE1, TLE4, TLN1, TM2D1, TM4SF1, TM4SF5, TM7SF2, TM7SF3, TM9SF2, TMA16, TMA7, TMBIM6, TMCO1, TMED9, TMEM106B, TMEM123, TMEM126A, TMEM141, TMEM147, TMEM14A, TMEM14C, TMEM160, TMEM165, TMEM167A, TMEM176A, TMEM176B, TMEM179B, TMEM205, TMEM208, TMEM219, TMEM230, TMEM243, TMEM245, TMEM248, TMEM258, TMEM259, TMEM37, TMEM45A, TMEM59, TMEM70, TMEM87A, TMEM97, TMEM9B, TMOD3, TMPO, TMSB10, TMSB4X, TMT1A, TMX1, TMX4, TNFAIP3, TNFAIP8, TNFRSF14, TNFRSF1A, TNFRSF1B, TNFSF10, TNIP1, TNRC6A, TNRC6B, TOMM20, TOP1, TOR1AIP2, TP53INP1, TPGS1, TPM3, TPM4, TPMT, TPP1, TPRKB, TPST2, TRA2B, TRABD, TRAF3IP3, TRAPPC1, TRAPPC2L, TRAPPC3, TRAPPC4, TRAPPC6A, TRIAP1, TRIB1, TRIB3, TRIM28, TRIM33, TRIM38, TRIM56, TRIP12, TRIR, TRMT112, TRPM4, TSC22D3, TSC22D4, TSG101, TSLIG1, TSN, TSNAX, TSPAN4, TSPAN6, TSPO, TSR3, TSTD1, TTC1, TTC14, TTC17, TTC19, TTC3, TTC39C, TTR, TUBA1A, TUBA1B, TUBA1C, TUBA4A, TUBB, TUBB4B, TUFM, TUT7, TXN2, TXNDC17, TXNIP, TXNL1, TXNL4A, TYMP, TYROBP, TZMP1, U2SURP, UAP1, UBA52, UBALD2, UBB, UBC, UBE2B, UBE2D2, UBE2D3, UBE2E1, UBE2E3, UBE2G1, UBE2G2, UBE2H, UBE2I, UBE2J1, UBE2J2, UBE2K, UBE2L6, UBE3A, UBL3, UBL5, UBN1, UBXN1, UBXN6, UCP2, UFC1, UFD1, UGT1A1, UGT2B10, UGT2B4, UGT2B7, UHMK1, UNC50, UPP1, UQCC3, UQCC5, UQCRB, UQCRC1, UQCRC2, UQCRFS1, UQCRH, URM1, UROC1, UROD, UROS, USE1, USF2, USP15, USP16, USP8, USP9X, UTRN, UXT, VAMP3, VAMP5, VAPA, VASP, VBP1, VCP, VDAC1, VDAC3, VEGFA, VIM, VMA21, VMA22, VMP1, VPS13C, VPS25, VPS26A, VPS28, VPS29, VPS35, VPS4B, VSIR, VTI1B, VTN, VWA1, WAC, WAPL, WASF2, WASHC4, WBP11, WBP1L, WBP4, WDR1, WDR26, WDR45B, WDR74, WDR83OS, WEE1, WIPF1, WIPI2, WSB1, WTAP, WWP1, XCL2, XIAP, XPO1, XRCC6, YAF2, YBX1, YBX3, YIPF4, YPEL3, YTHDC1, YTHDF2, YTHDF3, YWHAE, YWHAG, YWHAH, YY1, ZBTB16, ZBTB20, ZBTB38, ZBTB44, ZC3H11A, ZC3H13, ZC3HAV1, ZCCHC17, ZCRB1, ZDHHC4, ZEB2, ZFAND1, ZFAND2B, ZFAND5, ZFAND6, ZFHX3, ZFP36, ZFP36L2, ZFP91, ZKSCAN1, ZMAT2, ZMPSTE24, ZMYM2, ZNF106, ZNF148, ZNF207, ZNF22, ZNF24, ZNF428, ZNF524, ZNF593, ZNF638, ZNF652, ZNF655, ZNF791, ZNF90, ZRANB2, ZSWIM7, ZYX
